Source: Rummagene, which extracts columns of genes from supplementary tables. Genes are given as human symbols even where the study used another organism, and not in the table's order.

Genes (80): A1BG, AFM, AHSG, ALB, ALDOA, AMY1A, ANXA2, AOC1, APOA1, APOA2, APOA4, BGN, C3, CA3, CFB, CKB, CLEC3B, CLIC1, CMPK1, CNN2, COL1A1, CRABP2, DCN, DHX57, EEF1G, EEF2, EIF5A, FABP4, FABP5, FGA, GPI, GSTM1, GSTP1, HNRNPC, HNRNPH1, HNRNPK, HPX, HRG, HSP90B1, HSPA1A, ITIH2, KRT10, KRT6A, LDHB, LUM, MDH1, NME4, NUCB1, OLFML3, PABPN1, PDIA4, PEBP1, PGD, PGK1, PIN4, PKM, PLG, PLS3, PRDX6, PRKCSH, PTBP1, RPLP0, RPLP2, RPS27A, SERPINC1, SERPIND1, SOD1, SSB, ST13, TAGLN, TALDO1, TF, TPI1, TTR, TXNDC5, UBE2V2, UGDH, VCP, VIM, YBX1
Column: biology-10-00679.nxml--Protein_Name
Caption: of deer antler velvet (Table 1) and, the middle antler section and the ribs (**Table 2**)  List of differential abundant proteins (mean value ± standard error of mean) of the antler samples (middle section) of red deer (Cervus elaphus) from a native Iberian population compared to rib, gene names and fold change (FC) between both locationsMean ± SECollagen alpha-2(I) chain (CO1Aa)FABP4KRT6AALDOACA3CRABP2ST13KRT10TALDO1YBX1ANXA2HNRNPCAMY1APDIA4RPS27AGSTM1GPIHNRNPKLDHBPABPN1OLFML3PTBP1DHX57CLEC3BRPLP0TPI1UBE2V2PGDSSBUGDHMDH1DCNPGK1PRDX6SOD1BGNEEF1GGSTP1PRKCSHCLIC1RPLP2AHSGTAGLNCNN2PEBP1FABP5HNRNPH1HSP90B1LUMVCPPIN4CMPK1PKMGalectin 1NUCB1SERPIND1EEF2PLS3HSPA1ATFITIH2APOA4NME4FGAVIMHPXAFMA1BGTXNDC5EIF5ATTRAPOA1CKBAOC1HBA/SCN2ASERPINC1APOA2COL1A1CFBHRGALBPLGC3

Paper: PMC8301299
